Paper: PMC9467997
Gene lists read by software from the paper's tables and supplementary files (Rummagene). Names were converted to human gene symbols, whatever the organism studied; row order is not kept.

Column: 41598_2022_Article_18894.nxml--Gene_symbol
Caption: the HCC group with the LC group, the CHB group and the NC group, 162**3**  The top 10 upregulated differentially expressed proteinsPPIL1AFPFCGR3BHPMMP9COTL1ARG1WIPF1ORM1PFN1
Genes (10): PFN1 ARG1 AFP MMP9 FCGR3B PPIL1 ORM1 WIPF1 COTL1 HP
